Paper: PMC8376457
Source: Rummagene, which extracts columns of genes from supplementary tables. Genes are given as human symbols even where the study used another organism, and not in the table's order.

Column: ECAM2021-8076598.pdf-2-Unnamed_1
Genes (27): EIF1AY, TNFAIP2, ABCG2, ISCA1, KRT1, PTGS2, DNAJC6, YOD1, IL13RA1, NUDT4, CHI3L1, GYPB, AHSP, XK, KRT23, HEMGN, SLC14A1, ACSL6, CAVIN2, IFIT1B, CA1, RNF182, TSPAN7, BPGM, FCER1A, HAL, KANK2
